Source: Rummagene, which extracts columns of genes from supplementary tables. Genes are given as human symbols even where the study used another organism, and not in the table's order.

Genes (5): LZTFL1 MYL6 SLC14A1 SRSF2 YWHAZ
Column: JEV2-13-e12408-s016.docx-0-Gene_name

Genes (292): ACO1 ACTR1B ADH5 ADPRS ADSL AHCY AIP AK1 AKR1A1 AKR1B1 ALDH9A1 ALOX15 AMDHD1 ANGPT4 ANGPTL7 APEX1 APOE ARF3 ARHGDIA ARHGDIB ASNS ATG4B ATIC ATP6AP1 ATP6V1A B4GALT1 B4GAT1 BCAM BLVRB BPGM CA3 CALR CAND1 CAP1 CAPG CBR1 CCT7 CD14 CD44 CDK2 CFB CFL2 CHIA CKB CKM CLIC1 CMPK1 CNDP2 CNRIP1 CNTN1 COMT CORO1A CORO7 CPN1 CRABP1 CRABP2 CROT CSTB CTSA CTSL CTSZ CYB5R3 CYRIA CYRIB DCPS DCXR DHFR DIPK2B DNAJC3 DNM1L DPT DRG2 EEF1G EEF2 EIF2S1 EIF4A2 EIF6 ELN ENO1 ENO3 ENOPH1 ENOSF1 ERP44 ESD EXT1 EXT2 EZR F2 F5 F7 F9 FABP4 FAM3C FBN1 FBP1 FDPS FERMT3 FGL2 FKBP4 FKBP9 FMOD FN1 FNTA FSTL1 FTH1 FTL FUCA1 GAA GALM GAMT GART GBA1 GDI1 GDI2 GET3 GH1 GLRX3 GLYCTK GOLM2 GPI GPX1 GPX3 GSTA1 GSTA2 GSTA4 GSTM1 GSTP1 GUCY1B1 GUK1 HAAO HARS1 HBB HEBP1 HEXA HINT1 HNMT HNRNPA1 HPD HSP90AB1 HSPA13 HSPA1A HSPA5 HSPA8 IDE IGF2 IGFBP2 ISLR LAMP1 LCMT1 LDHA LDHB LFNG LTA4H LUM LYPLA1 LZTFL1 MANBA MAPRE1 MAPRE2 MARCHF3 MIA MINDY3 MIOX MOV10 MSN MSRA MSTN MTPN MXRA8 MYH10 MYL6 MYLK NAGK NAPRT NARS1 NAT1 NDRG1 NDRG2 NHLRC2 NMRAL1 NMT1 NPL NUCB1 NUDC NUDT3 OGN OMD ORM1 OSTF1 OXR1 P4HA1 PBLD PCMT1 PCYOX1L PDIA3 PDXDC1 PDXK PFN1 PFN2 PGAM1 PGK1 PGLS PGM1 PHPT1 PIGR PLOD1 PLS1 PLS3 PMM2 PPIA PPIB PPIC PPID PPIL1 PPP1R7 PPP2CA PPP2R1A PRDX6 PREP PRKG1 PRUNE1 PSAP PSMD5 PSME4 PTGR1 PTGR2 PTPRF PYGL QARS1 QTRT2 RABGGTA RAC1 RARS1 RBP1 RCN3 RSU1 S100A12 S100A8 S100A9 SAR1B SARS1 SBSN SCIN SCLY SCN2A SEC14L2 SEPTIN7 SERPINA6 SERPINF1 SERPINH1 SGTA SH3GLB1 SHMT1 SIRPA SMS SND1 SNX1 SNX27 SNX3 SNX5 SOD1 SPR STAT5A SULT1A1 SULT1B1 SULT1E1 TAGLN2 TALDO1 TARS1 TBC1D24 TGM2 THOP1 TIE1 TMSB4X TPI1 TPMT TPP1 TPT1 UBA1 UBE2K UBE4A UCHL3 UMPS USP4 VIL1 VPS26A VPS35 WARS1 WDR1 XPNPEP1 XYLB XYLT2
Column: JEV2-13-e12408-s014.docx-0-Gene_name

Genes (77): ACACA ACO1 ADPRH APOC3 ATP6V1A BLVRB BPGM CAT CDK2 CKB CLEC3B CLTC COG4 COL11A2 COL1A2 COPB2 CORO1A CORO7 CROT CTSS DDT DHFR DNM1L DNM2 EHD1 EIF2S1 EIF4A1 EXOC8 F2 FASN FERMT3 GLUL GLYCTK GSTA4 HARS1 IGFBP2 ILK ITGA2 LCMT1 MANBA MICAL1 MIOX MMS19 NAGK NARS1 NMT1 PGAM1 PMM2 PPIA PRKG1 QARS1 RCN3 RPL18A RPL8 RPS19 RPS7 S100A12 S100A8 SAMHD1 SEC14L2 SH3GLB1 SHMT1 SLC44A2 SND1 SNX1 SNX3 STAT5A STK10 SYNJ1 TF UBA1 UBE4A UMPS VCP VPS25 VPS35 XPNPEP1
Column: JEV2-13-e12408-s005.docx-0-Gene_name

Genes (9): H3-4 JAG1 MYL12B MYL6 MYL9 PTPRD RAB6A SRSF2 YWHAZ
Column: JEV2-13-e12408-s008.docx-0-Gene_name

Genes (235): AARS1 ACAP2 ACE ADAMTSL2 ADK ADSS2 AGL AKR1D1 ALDH9A1 AMY1A ANGPTL3 ANXA5 ARF3 ARSB ATG3 ATIC BASP1 BBOX1 BDH2 BLVRA BMP3 BRD9 C1QTNF3 CAND1 CAT CBS CFL2 CHST1 CLEC11A CLIC4 CLSTN1 CNTN3 CNTN4 CNTN6 COL15A1 COL9A1 COLEC12 COPS8 CORO1B CORO1C CPD CRK CSPG4 CTSF CUL2 CYRIA CYRIB DAPK2 DDX39A DIPK2B DMBT1 DNM3 DOCK9 DPP3 EIF4A2 EIF4B EIF5AL1 EML2 EPHA4 EPHB2 EPHB4 ERAP1 F5 FAHD2A FAT2 FAT4 FBN2 FCGBP FER FERMT2 FH FLNB FSCN1 GALNT10 GALNT2 GALNT7 GALT GANAB GARS1 GBP6 GCLC GET3 GLOD4 GNE GORASP2 GPS1 GRHPR GRK2 GSTM3 GSTO1 H3-4 HBA1 HEPH HK1 HK3 HMCN1 HMGCS1 HNRNPA1 HSP90B1 HSPA4 IFIT5 IGFALS IQGAP1 JAG1 KCNAB2 KERA KHSRP KYNU LCAT LGALSL LRBA LTBP4 MAMDC2 MAN2A2 MAP2K2 MAPK14 MAPK3 MASP2 MGAT1 MGAT2 MMP19 MRC1 MRC2 MTPN MYH11 MYL12B MYL6 MYL9 NAA25 NANS NBEAL2 NDST1 NDST2 NEO1 NIBAN1 NIBAN2 NID2 NOMO2 NPEPPS NPLOC4 NPTX1 NRP1 NT5C3A NT5C3B OGA OGN OLA1 OSBPL2 OTUB1 P4HA2 PA2G4 PAFAH1B1 PAFAH1B3 PAK1 PARVB PCDHGB6 PCDHGB7 PCDHGC3 PCYOX1 PCYT1B PCYT2 PDIA6 PEA15 PGD PGLS PGM2 PGM3 PHOSPHO1 PIK3CG PKLR PKM PLCG2 PLEC PLVAP PLXNA1 PLXNB2 POMGNT1 PPIL1 PPP2CA PPP5C PRDX6 PREP PRKAR1A PSAT1 PTK7 PTPN11 PTPN6 PTPRD PTPRS RAC1 RPSA RRM1 SAT2 SDK1 SDK2 SEMA6C SEMA7A SEPTIN7 SERPIND1 SGCE SLC11A2 SLC29A1 SNX12 SNX2 SNX3 SNX6 SOS1 SPARCL1 SPDL1 SRSF7 STAT1 STAT3 STRAP SYNE1 TFG TMOD2 TMSB4X TWF2 TXNL1 UAP1 UBA2 UBA6 UBE2K UBE4B UROD USP15 USP47 USP5 VARS1 VASN WDR77 XPOT XXYLT1 YWHAB YWHAG
Column: JEV2-13-e12408-s001.docx-0-Gene_name

Genes (92): ABI1 ACSL4 ACSS2 AGL ARFGEF1 ARHGAP4 ARHGEF2 ATIC CCT5 COG2 CYFIP1 DAPK2 DDX1 DNAJC13 DNM1 DNM3 DOCK11 DOCK5 DPP3 DYNC1H1 DYNC1LI1 EHD2 EHD3 EIF4A1 EPRS1 EXOC7 FER FHOD1 FMNL1 FNBP1L GNB4 GRK2 HK2 IQGAP1 IQGAP2 LRBA MAP3K4 MAPK3 MEP1A MMP19 NAA25 NBEAL2 NCKAP1 NEK9 NIBAN2 NID2 NOTCH2 NT5C3A OLA1 OSBPL2 OTUB1 P2RY10 P4HA2 PAICS PARVB PCDH1 PDCD6IP PIK3CG PIK3R6 PLCG2 PRKAR1A PTBP2 PTPN6 REXO2 ROCK1 RPL18A RPL8 RPS19 RPS7 RRM1 RUFY1 SH3GL1 SKIC2 SLK SNTB1 SNX3 SPTA1 SPTB STAT1 STAT3 STK4 SYK SYNE1 TRIP10 TUBGCP4 UBE4B USP35 UTRN VCPIP1 VPS11 WDR77 XXYLT1
Column: JEV2-13-e12408-s004.docx-0-Gene_name

Paper: PMC10805629
